Paper: PMC7531343
Source: Rummagene, which extracts columns of genes from supplementary tables. Genes are given as human symbols even where the study used another organism, and not in the table's order.

Column: peerj-08-9755-s012.xlsx-sheet1-Unnamed_5
Caption: editing ratio in CGGA GBM samples as compared to control brain samples (Fig. S9B; **Table S11**)  Differentially RNA editing events between control brain samples vs. CGGA GBM tumors  Click here for additional data file
Genes (1101): AAK1, AAMDC, AARS1, AARSD1, ABCB8, ABCD4, ABCF3, ABHD12, ABHD18, ABL1, ACBD4, ACBD7, ACOT9, ACSL6, ACTL6B, ACTR10, ACTR8, ADAM19, ADAM23, ADARB2, ADCY6, ADD1, ADGRL1, ADRA2A, AGBL5, AGO3, AGTPBP1, AHI1, AHR, AKAP11, AKAP13, AKIRIN1, AMD1, AMER2, ANAPC5, ANK3, ANKDD1A, ANKRD16, ANKRD24, ANKRD36, ANKRD36C, ANKRD42, ANKRD45, ANKRD46, ANKS1B, AP1M1, AP4S1, AP5B1, APC2, APOBEC3C, APOL4, APOL6, ARHGAP1, ARHGAP26, ARHGDIG, ARHGEF1, ARID4A, ARL10, ARMC5, ARPIN-AP3S2, ARRDC1, ARSA, ARSD, ASH2L, ASMTL, ASPA, ATAD3B, ATG14, ATIC, ATP11A, ATP1A2, ATP1A3, ATP1B3, ATP5F1C, ATP7A, ATRNL1, ATXN3, AVL9, BAIAP2L2, BANP, BAZ2B, BBLN, BCAR1, BCL2L2-PABPN1, BCLAF3, BDH1, BICD1, BICRAL, BIVM, BMAL2, BMP7, BPTF, BRF1, BRI3BP, BRINP1, BTBD7, C10orf95, C11orf58, C12orf76, C14orf180, C15orf61, C17orf75, C19orf12, C19orf47, C1orf159, C1orf50, C1orf52, C2CD5, C2orf72, C3orf49, CA11, CABIN1, CABP1, CACNA1B, CACNB2, CACNG8, CALY, CAMK1D, CAMKK1, CAMKK2, CAMTA2, CAND1, CARD19, CASKIN1, CATSPER2, CBFA2T2, CBLN2, CBS, CBX7, CBY1, CC2D1B, CCAR1, CCDC62, CCDC80, CCDC86, CCDC88A, CCKBR, CCNI, CD22, CD46, CDC25B, CDC34, CDC42BPB, CDK13, CDK20, CDK9, CDKL1, CDKL3, CEACAM19, CELF1, CELF5, CENATAC, CENPB, CENPC, CENPV, CEP104, CEP78, CERCAM, CERK, CERS4, CES4A, CFAP126, CFAP36, CHADL, CHCHD7, CHKA, CHMP1A, CHMP4B, CHRAC1, CHST1, CIAO3, CIBAR1, CISD2, CIZ1, CKAP4, CKMT1A, CLASP2, CLASRP, CLPB, CMC2, CNNM1, CNNM3, CNPY2, CNPY3, COG3, COL26A1, COL4A2, COL5A1, COLGALT1, COPS5, COQ4, COX11, CPE, CPLANE2, CPNE1, CPNE7, CRHR1, CRLF3, CRYM, CRYZL1, CSAD, CSF2RA, CSNK1A1, CSPG5, CTNNA1, CTNNA2, CTSA, CTSB, CTSS, CUEDC2, CWF19L1, CYB5D2, CYBA, CYCS, CYP2D6, CYP4X1, DAP3, DAPK3, DBNDD1, DBT, DCTN6, DDHD2, DDX19A, DDX24, DENND10, DENND3, DENND6B, DEPTOR, DGKI, DGKZ, DHFR, DLG2, DLGAP1, DNAAF8, DNAJC11, DNAJC7, DNAL1, DNM1, DOCK4, DOCK9, DPF1, DPH1, DPP6, DPY19L2, DRC2, DRC3, DRC4, DSTN, DUSP12, DUSP18, DUSP19, DUSP9, DYNC2LI1, EARS2, ECHDC2, EEF1A2, EFCAB11, EGFL8, EGLN2, EIF2B1, EIF2B5, EIF2S1, EIF2S3, EIF3K, EIF3M, EIF4E, EIF4ENIF1, ELAPOR1, ELMOD1, ELP2, EMC1, EMC7, EML5, ENDOV, ENSA, ENTPD6, EPB41L2, EPS15, EPS15L1, ERCC6L2, ERO1A, EXOC3, EXOC7, EXOG, EXOSC10, FAAP100, FADS1, FADS2, FADS6, FAF1, FAM162B, FAM171A2, FANCM, FASTK, FBXL14, FBXL16, FBXL20, FBXO46, FBXO7, FBXW8, FCER2, FCHO1, FGF13, FGF17, FKBP11, FKBP3, FLCN, FLNA, FMN1, FNBP1, FRRS1L, FTSJ1, FUT2, FXYD7, GABBR1, GABPB1, GABPB2, GABRA3, GABRB1, GABRB3, GAK, GARNL3, GAS2L1, GATD1, GDPD1, GFM2, GGA2, GGCT, GGT7, GINS1, GIPC1, GIPC2, GJC1, GK5, GLG1, GLIPR1, GLRB, GLTPD2, GLUD1, GLUL, GMPS, GNB4, GNB5, GNE, GNG7, GNPTG, GOLGA3, GOLM1, GP6, GPALPP1, GPI, GPKOW, GPLD1, GPN2, GPR162, GPR75-ASB3, GRAMD4, GRIA2, GRIA3, GRIK1, GRIK2, GRIN1, GRK3, GRSF1, GSN, GTF2H3, GTF2H5, GTF3C6, GTPBP10, GTPBP6, H2AZ2, HACE1, HARS1, HCN1, HDIP1, HEATR3, HECTD2, HEXA, HIF3A, HIP1R, HLA-DOA, HNRNPA1L2, HNRNPLL, HOOK3, HPCAL4, HS3ST4, HSBP1L1, HSD11B1L, HSPA4L, HSPBP1, HTR3B, HYCC2, IFIT3, IFITM10, IFNAR1, IFNAR2, IFNGR2, IGSF6, IKBKG, IL13RA1, IL17RB, IL3RA, INAFM1, INF2, INPP1, INTS11, INTS15, IPO13, IQSEC3, IRAK4, IST1, ITGB1BP1, JMJD7-PLA2G4B, JUND, KALRN, KANK2, KANSL1L, KATNBL1, KBTBD6, KCNC3, KCNE3, KCNIP4, KCNJ4, KCNJ6, KCNT1, KCTD13, KIAA0513, KIAA1586, KIAA1671, KIDINS220, KIF1C, KIF3B, KIZ, KLC1, KLC2, KLC4, KLHDC2, KLHL11, KLHL22, KLHL23, KLHL42, KMT2E, KNDC1, KRABD2, KRTAP5-10, KRTAP5-7, KXD1, L1CAM, L2HGDH, LAIR1, LAMC3, LAMP1, LAMTOR4, LARS1, LETMD1, LGI4, LIMD1, LMTK3, LNPK, LRP8, LRPAP1, LRRC25, LRRC28, LRRC37B, LRRC55, LRRC57, LRRFIP2, LSM11, LTO1, LUC7L, LYRM4, LYRM7, LYSMD2, LZTR1, LZTS3, MACROD1, MAF, MAGI3, MAGIX, MAN2C1, MAP3K10, MAP3K12, MAP3K9, MAPK12, MAPK13, MAPT, MARK3, MARVELD1, MASP2, MAST1, MAST3, MBTPS1, MCAM, MCCC1, MCF2L, MCM3AP, MCM4, MCRIP1, MDM4, MECR, MED15, MED28, MEIS3, MEMO1, METRN, METTL22, METTL6, MFN1, MFSD11, MGAT3, MICAL3, MICOS10, MICU2, MINDY1, MIS12, MKNK1, MLH1, MLLT1, MMD2, MMP17, MORN1, MPHOSPH6, MPV17, MPV17L, MRE11, MREG, MRI1, MRNIP, MRPL30, MRPL50, MRPS15, MRPS17, MRPS21, MRPS23, MS4A6A, MS4A7, MTG2, MTMR3, MTPAP, MVD, MYADM, MZF1, N4BP2L1, N4BP2L2, NAA50, NASP, NBR1, NCAM1, NCAM2, NCBP3, NCKIPSD, NCLN, NCOR1, NCOR2, NCR3LG1, NCS1, NDE1, NDOR1, NDRG4, NDUFB1, NDUFB7, NDUFS1, NDUFV3, NECAP2, NEIL1, NEK3, NELFA, NEURL1, NFKBIB, NIBAN1, NICN1, NIPA1, NKAP, NLGN4Y, NME2, NMT2, NOP14, NOP53, NOP58, NOS1, NOVA1, NPEPPS, NPIPB4, NPLOC4, NPM2, NPTN, NQO2, NR2C1, NRCAM, NRF1, NRSN1, NRXN2, NRXN3, NTNG2, NTRK2, NUDCD3, NXPE3, OCIAD1, OGA, OGDHL, OGFOD3, OLAH, OLFM1, OOEP, OPHN1, OPTN, ORAI3, ORC2, ORMDL3, OSBP2, OSBPL5, OSGEP, OVCA2, P2RX7, P4HA1, PAAF1, PABPC1L2A, PAFAH1B1, PALM2AKAP2, PARVB, PCCB, PCGF3, PCNX2, PCSK7, PDCD2, PDCD5, PDE4DIP, PDE8A, PDE8B, PDGFB, PDHA1, PDP2, PDPR, PDSS1, PDXDC1, PDXK, PDZD7, PDZD8, PEBP1, PEDS1-UBE2V1, PEX1, PEX26, PFKP, PGAP2, PGD, PGPEP1, PGS1, PHF11, PHF7, PHLDA1, PHTF1, PHYHIPL, PI4KA, PIGG, PKD1, PKNOX1, PKP2, PLAC9, PLCXD1, PLD3, PLEKHG2, PLEKHH1, PLEKHH3, PLPP5, PLVAP, PLXDC1, PNPLA3, POGZ, POLR1A, POLR2J, POMZP3, POU3F4, PPFIA1, PPFIA3, PPIA, PPIH, PPIL2, PPIL3, PPM1B, PPP1R12B, PPP2R1B, PPP2R2D, PPP5C, PRDX3, PRELID3A, PRKAR2A, PRODH, PROKR2, PRPSAP1, PRSS23, PRXL2A, PSIP1, PSMD12, PSMD13, PSMD7, PSPC1, PTCHD1, PTK2, PTPA, PVR, PXK, QTRT1, R3HDM1, RAB11FIP3, RAB11FIP4, RAB15, RAB1A, RAB2B, RAB40B, RAB40C, RABEP1, RAD1, RAD50, RAD51, RALBP1, RANGAP1, RAPGEFL1, RASA1, RBFA, RBFOX1, RBM14-RBM4, RBM39, RBM5, RBM6, RBSN, RCCD1, RCN2, RDH13, RDX, REEP2, REXO4, RFC5, RFPL1, RHOF, RIF1, RILPL1, RIMBP2, RIMS3, RITA1, RMND5B, RNASEH2C, RNF115, RNF185, RNF216, RNF24, RNFT2, RNH1, ROM1, RPA1, RPA3, RPAIN, RPAP2, RPL14, RPL37A, RPP14, RPS19, RPS29, RPS8, RRP7A, RSBN1L, RSKR, RSPH3, RTL6, RTN4, RUFY2, RXRA, SAA1, SANBR, SAR1A, SARM1, SBF1, SCAI, SCAMP2, SCAMP4, SCAMP5, SCARB1, SCARF2, SCG5, SCIMP, SCN1B, SCNN1D, SDF4, SDHAF1, SEC14L5, SEC61A2, SELENOO, SEMA4G, SEMA6B, SERTAD1, SFI1, SFXN3, SGPP2, SGTB, SHANK3, SHC2, SHISA9, SIN3B, SIRT2, SKP1, SLC13A3, SLC16A7, SLC17A9, SLC20A2, SLC25A14, SLC25A16, SLC25A25, SLC25A27, SLC25A29, SLC25A3, SLC25A53, SLC25A6, SLC27A4, SLC2A11, SLC30A4, SLC30A9, SLC33A1, SLC35D4, SLC35E2B, SLC35E3, SLC35F2, SLC35F5, SLC37A2, SLC38A1, SLC38A12, SLC39A13, SLC39A4, SLC4A8, SLC52A1, SLC60A2, SLC68A1, SLC6A7, SLC6A9, SLC7A14, SLC7A5, SLC9A7, SLF1, SLIT1, SMIM45, SMIM7, SMPD4, SNAI3, SNRPD1, SNRPD3, SNURF, SNX19, SNX29, SORBS1, SOS1, SPC24, SPCS3, SPDYE3, SPG21, SPG7, SPPL2B, SPPL3, SPRED3, SPRN, SPRYD7, SPTAN1, SPTBN2, SPTBN4, SQSTM1, SRC, SRCIN1, SRD5A3, SREBF2, SRP54, SRSF8, SSBP2, SSR3, STAG3, STEEP1, STMN3, STON1-GTF2A1L, STUM, STX4, STYXL1, SUGT1, SULT1A1, SUN1, SUSD1, SVIL, SVOP, SYDE1, SYNC, SYNRG, SYP, SYT1, SYT15, SYT3, SYT7, TAB1, TAF15, TAF1D, TANGO2, TAPBPL, TARDBP, TAS2R14, TBC1D13, TBC1D3, TBCB, TBL1X, TCF25, TCFL5, TCP11L1, TECPR2, TEKTIP1, TERB1, TESPA1, TEX22, TFE3, TGOLN2, THOC5, THRA, THUMPD1, TIAL1, TIMM10B, TIMM44, TIMM9, TMEM119, TMEM120B, TMEM130, TMEM132B, TMEM132D, TMEM14A, TMEM151A, TMEM165, TMEM235, TMEM25, TMEM254, TMEM278, TMEM38A, TMEM80, TMTC4, TMX4, TOM1L1, TOM1L2, TOMM40, TOP6BL, TOR1B, TP53BP1, TPGS2, TPM1, TPM3, TPMT, TPRN, TPST2, TRAF4, TRAP1, TRAPPC11, TRAPPC6B, TRIM27, TRIM46, TRIM56, TRIM66, TRIM9, TRMT9B, TRNAU1AP, TRPM7, TRPV1, TRUB2, TSLIG1, TSLIG3C, TTBK1, TTC39B, TTC5, TTL, TTLL1, TTLL7, TTYH2, TUB, TUBG2, TUBGCP2, TXNDC15, TXNL1, TXNL4B, TYRO3, TYW2, U2AF1, UBA1, UBA5, UBAP1L, UBB, UBE2B, UBE2D3, UBE2G2, UBXN4, UCHL1, UCKL1, UGGT1, ULK1, UNC13A, UPF3A, UPP1, UQCRFS1, USP22, USP33, USP4, UTP23, UTP6, VHL, VMA12, VPS35L, VPS36, VPS41, VPS53, VPS9D1, VWA7, WASHC3, WDR12, WDR20, WDR31, WDR59, WDR7, WDSUB1, WFIKKN1, WIPF2, WNK1, WSB1, XIAP, XKR6, XRCC5, YES1, YIPF2, YIPF4, YME1L1, ZBED1, ZBTB2, ZBTB25, ZBTB4, ZC3H14, ZER1, ZFP36L1, ZFYVE16, ZKSCAN1, ZKSCAN2, ZMYND8, ZNF141, ZNF154, ZNF160, ZNF169, ZNF234, ZNF251, ZNF283, ZNF324B, ZNF329, ZNF346, ZNF382, ZNF383, ZNF397, ZNF398, ZNF410, ZNF418, ZNF429, ZNF44, ZNF446, ZNF461, ZNF493, ZNF506, ZNF514, ZNF518A, ZNF528, ZNF557, ZNF568, ZNF573, ZNF581, ZNF586, ZNF587, ZNF589, ZNF611, ZNF621, ZNF626, ZNF638, ZNF655, ZNF7, ZNF70, ZNF700, ZNF701, ZNF706, ZNF708, ZNF71, ZNF710, ZNF714, ZNF765, ZNF774, ZNF780B, ZNF785, ZNF786, ZNF787, ZNF790, ZNF793, ZNF808, ZNF814, ZNF83, ZNF841, ZNF846, ZNF875, ZNF91, ZNG1B, ZNG1E, ZSCAN21

Column: peerj-08-9755-s009.xlsx-sheet1-Unnamed_5
Caption: of editing ratio in TCGA LGGs as compared to control brain samples (Fig. 4A; **Table S8**)  Differentially RNA editing events between control brain samples vs. TCGA LGG tumors  Click here for additional data file
Genes (1325): AAK1, AAMDC, AARS1, AARSD1, ABCB8, ABCD4, ABCF3, ABHD12, ABHD18, ABLIM1, ACBD4, ACER3, ACOT8, ACOT9, ACOX1, ACSF3, ACSL6, ACTL6B, ACTN4, ACTR10, ACTR8, ADAM19, ADAM23, ADARB2, ADCY6, ADCY9, ADD1, ADGRL1, ADRA2A, AGBL5, AGO3, AGTPBP1, AHI1, AHR, AHRR, AKIRIN1, AKR7A2, ALDH6A1, AMD1, AMER2, AMZ1, ANAPC16, ANAPC5, ANK3, ANKDD1A, ANKRD10, ANKRD16, ANKRD24, ANKRD36, ANKRD36C, ANKRD42, ANKRD45, ANKS1B, ANXA9, AP1M1, AP4S1, AP5B1, APOBEC3C, APOL1, ARHGAP1, ARHGAP26, ARHGDIG, ARHGEF1, ARID4A, ARL10, ARMC5, ARPIN-AP3S2, ARRDC1, ARSA, ARSD, ASH2L, ASMTL, ASPA, ATAD3B, ATG14, ATIC, ATM, ATP1A3, ATP1B3, ATP5F1C, ATP7A, ATRNL1, ATXN3, AVL9, BAIAP2L2, BANP, BAZ2B, BBLN, BCL2L2-PABPN1, BCLAF3, BCR, BDH1, BICD1, BICRAL, BIVM, BMAL2, BMP7, BMPR1A, BPNT1, BPTF, BRI3BP, BRICD5, C10orf95, C11orf58, C14orf180, C15orf40, C17orf75, C19orf12, C19orf47, C19orf53, C1orf159, C1orf50, C1orf52, C22orf23, C22orf31, C2CD5, C2orf68, C2orf72, C3orf49, C4orf36, CA11, CABIN1, CABP1, CACNA1B, CACNB2, CACNG8, CADPS, CALY, CAMK1D, CAMKK1, CAMKK2, CAMTA2, CAND1, CAPRIN1, CARD19, CARM1, CASKIN1, CATSPER2, CBFA2T2, CBLN2, CBS, CBX7, CBY1, CC2D1B, CCAR1, CCDC62, CCDC80, CCDC86, CCDC88A, CCKBR, CCNI, CD22, CD46, CDC16, CDC25B, CDC34, CDC42BPB, CDK10, CDK13, CDK20, CDK9, CDKL1, CDR2L, CEACAM19, CELF1, CELF4, CELF5, CENATAC, CENPB, CENPC, CENPN, CENPV, CEP104, CEP70, CEP78, CEP89, CERCAM, CERS4, CES4A, CFAP126, CFAP36, CHADL, CHCHD10, CHCHD7, CHID1, CHKA, CHRAC1, CHRNE, CHST1, CHUK, CIAO3, CIBAR1, CINP, CISD2, CIZ1, CKMT1A, CLASP2, CLASRP, CLCC1, CLPB, CLPX, CMC2, CNNM1, CNNM3, CNPY2, COG3, COL26A1, COLGALT1, COPS5, COQ4, COX11, COX18, COX20, COX7B, CPE, CPLANE2, CPM, CPNE1, CPNE7, CPT1A, CRCP, CRHR1, CRLF3, CRYM, CRYZL1, CSAD, CSNK1A1, CSPG5, CTNNA1, CTNNA2, CTSA, CTSB, CUEDC2, CWF19L1, CXADR, CYBA, CYCS, CYP4X1, DAP3, DAPK3, DBNL, DBT, DCAF16, DCAF7, DCTN6, DDA1, DDHD2, DDX19A, DDX24, DDX6, DEAF1, DENND3, DENND6B, DEPTOR, DFFA, DGKZ, DHRS4L2, DIAPH2, DIRAS1, DLG2, DLGAP1, DMAC2L, DMTF1, DNAAF8, DNAJC11, DNAJC24, DNAJC7, DNAL1, DNM1, DOCK4, DOCK9, DPF1, DPH1, DPP6, DPY19L2, DPY19L4, DRC2, DRC3, DSTN, DTD2, DUSP12, DUSP14, DUSP18, DUSP19, DUSP9, DYNC2LI1, EARS2, ECHDC2, EDARADD, EEF1A2, EFCAB11, EFHC1, EGFL8, EIF2AK2, EIF2B1, EIF2B5, EIF2S3, EIF3I, EIF3K, EIF3M, EIF4E, EIF4ENIF1, ELAPOR1, ELAVL3, ELP2, EMC1, EMC7, EML5, EMP2, ENAH, ENGASE, ENOSF1, ENSA, ENTPD6, ENTR1, EPB41L2, EPB41L3, EPS15, EPS15L1, ERCC1, ERCC3, ERCC6L2, ERO1A, EXD3, EXOC7, EXOG, EXOSC10, EXOSC2, EXOSC6, F11R, FAABTP, FAAP100, FADS1, FADS6, FAF1, FAM162B, FAM171A2, FAM20B, FANCM, FASTK, FBH1, FBXL14, FBXL16, FBXL18, FBXL20, FBXL3, FBXO7, FBXW8, FCF1, FCHO1, FGF13, FGF17, FHDC1, FKBP11, FKBP3, FLCN, FLNA, FLYWCH1, FMC1-LUC7L2, FMN1, FNBP1, FNTA, FOXO3, FRRS1L, FSTL3, FTSJ1, FUT2, FXYD7, GAA, GABBR1, GABPB1, GABPB2, GABRA3, GABRB1, GABRB3, GAK, GARNL3, GATD1, GBP4, GDPD1, GEMIN6, GFM2, GGA2, GGCT, GGT7, GINM1, GIPC1, GIPC2, GK5, GLB1L2, GLG1, GLIPR1, GLRA3, GLRB, GLTPD2, GLUD1, GLUL, GM2A, GMPS, GNA12, GNB4, GNB5, GNE, GNL3L, GNPNAT1, GNPTG, GOLGA3, GOLM1, GON4L, GP6, GPALPP1, GPI, GPKOW, GPLD1, GPN2, GPR162, GPR75-ASB3, GPRC5C, GPSM2, GRAMD2B, GRAMD4, GRIA2, GRIA3, GRIK1, GRIK2, GRIN1, GRK3, GRSF1, GSN, GSTCD, GTF2F1, GTF2H3, GTF2H5, GTF3C4, GTF3C6, GTPBP10, GTPBP6, H2AZ2, HACD1, HACE1, HAGH, HAPSTR1, HARS1, HCN1, HDAC7, HDIP1, HEATR3, HECTD2, HERC2, HEXA, HIF3A, HINT1, HIP1R, HNRNPA1L2, HNRNPLL, HOOK3, HP1BP3, HS3ST4, HSBP1L1, HSD11B1L, HSPA4L, HSPBP1, HTR3B, HTRA4, HUNK, HYCC2, ICE2, ICMT, ICOSLG, IDH2, IFIT3, IFNAR1, IFNGR2, IFT22, IFT25, IKBKG, IL10RB, IL17RB, IL3RA, INF2, INPP1, INTS11, INTS15, IPO13, IQGAP1, IRF3, ISCU, IST1, ITGB1BP1, JMJD7-PLA2G4B, KALRN, KANSL1L, KAT8, KATNBL1, KBTBD6, KCNC3, KCNIP4, KCNJ4, KCNJ6, KCNT1, KCTD13, KIAA1143, KIAA1586, KIAA1671, KIDINS220, KIF1C, KIF3B, KIZ, KLC1, KLC2, KLC4, KLHDC2, KLHL11, KLHL22, KLHL23, KLHL27, KLHL42, KMT2E, KNDC1, KNOP1, KRABD2, KRTAP5-10, KRTAP5-7, KXD1, L1CAM, L2HGDH, LAMTOR4, LARS1, LGI4, LIMD1, LIN52, LIN7C, LMTK3, LNPK, LNX2, LONP2, LRCH3, LRFN3, LRIG2, LRP4, LRP8, LRPAP1, LRRC28, LRRC37B, LRRC57, LRRFIP2, LSM11, LSS, LTBP3, LTO1, LUC7L, LUZP2, LYRM2, LYRM4, LYRM7, LZIC, LZTR1, LZTS2, LZTS3, MAGI3, MAGT1, MALT1, MAN2C1, MAP3K10, MAP3K12, MAP3K9, MAPK12, MAPK13, MAPKAPK5, MAPT, MARK2, MARK3, MASP2, MAST1, MAST3, MAVS, MBTPS1, MCCC1, MCF2L, MCM3AP, MCM4, MCPH1, MCUR1, MDM2, MDM4, MECR, MED15, MED18, MED28, MED6, MEGF8, MEIS3, MEMO1, MESD, METTL16, METTL22, METTL2A, METTL2B, METTL6, MEX3B, MFN1, MFSD11, MGAT3, MGAT4A, MICAL3, MICOS10, MICU2, MINDY1, MIS12, MIS18A, MKNK1, MKNK2, MLH1, MLLT1, MLLT6, MMD2, MMP17, MMP19, MON1B, MORN1, MPG, MPHOSPH6, MPHOSPH8, MPP2, MPV17, MPV17L, MRE11, MREG, MRI1, MRNIP, MRPL20, MRPL30, MRPL50, MRPS11, MRPS15, MRPS16, MRPS17, MRPS21, MRPS30, MRTO4, MS4A7, MSANTD3-TMEFF1, MT1X, MTCL2, MTDH, MTF1, MTFR1L, MTPAP, MVD, MYADM, MYO5B, MZF1, N4BP2L1, N4BP2L2, NAA50, NABP2, NAPB, NASP, NAV2, NBR1, NCAM1, NCAM2, NCAN, NCBP3, NCKIPSD, NCLN, NCOR1, NCR3LG1, NDOR1, NDRG4, NDUFB1, NDUFB7, NDUFS1, NDUFV3, NECAP2, NEIL1, NEK3, NELFA, NEURL1, NFATC2IP, NFE2L1, NFKBIB, NICN1, NIPA1, NKAIN4, NKAP, NLGN2, NME4, NMNAT1, NMT2, NOM1, NOP14, NOP16, NOP53, NOP58, NOS1, NOVA1, NPDC1, NPEPPS, NPIPB4, NPLOC4, NPM2, NPTN, NQO2, NR2C1, NR2C2, NRCAM, NRF1, NRSN1, NRXN2, NRXN3, NTN1, NTRK2, NUCB1, NUP155, NUP43, NXPE3, OCIAD1, OGA, OGDHL, OGFOD3, OGFR, OLAH, OLFM1, OOEP, OPTN, ORC2, ORMDL3, OSBP2, OSGEP, OSTM1, OVCA2, P2RX7, PAAF1, PABPC1L2A, PAFAH1B1, PAICS, PALM2AKAP2, PARVB, PCCB, PCDH9, PCDHB10, PCED1A, PCGF3, PCNX2, PCSK7, PDCD2, PDCD5, PDE4DIP, PDE8A, PDE8B, PDGFB, PDP2, PDSS1, PDXDC1, PDXK, PDZD7, PDZD8, PEBP1, PEDS1-UBE2V1, PEX1, PEX13, PEX26, PFKP, PGAM5, PGAP2, PGD, PGM2L1, PGPEP1, PGS1, PHACTR4, PHAX, PHF11, PHF7, PHLDA1, PHTF1, PHYHIPL, PI4KA, PIGB, PIGG, PIGM, PKD1, PKNOX1, PKP2, PLAAT3, PLAC9, PLCXD1, PLD3, PLEKHA2, PLEKHG2, PLEKHH1, PLPP5, PLVAP, PLXDC1, PNPLA3, PNPLA6, POFUT4, POGZ, POLH, POLR2D, POLR2G, POLR2J, POLR2J2, POMZP3, POP4, POPDC1, POU3F4, PPFIA1, PPFIA3, PPIA, PPIH, PPIL3, PPM1B, PPM1F, PPM1K, PPP1R12B, PPP2R1B, PPP2R2D, PPP5C, PRKAR2A, PRKRA, PRODH, PROKR2, PROSER3, PRPSAP1, PRSS23, PRXL2A, PSIP1, PSMA8, PSMB2, PSMD12, PSMD13, PSMD7, PSME3IP1, PSPC1, PTCHD1, PTGR1, PTK2, PTPN14, PTPRE, PVR, PXK, PXMP4, QTRT1, R3HDM1, RAB11FIP3, RAB11FIP4, RAB1A, RAB2B, RAB36, RAB40B, RAB40C, RAB5A, RABEP1, RAD1, RAD50, RAD51, RAD52, RALBP1, RANGAP1, RAP2C, RAPGEFL1, RASA1, RBFA, RBFOX1, RBM14-RBM4, RBM3, RBM39, RBM5, RBM6, RBM8A, RBSN, RCCD1, RDH13, RDX, REEP2, REX1BD, REXO4, RFC5, RFPL1, RHOF, RIF1, RIGI, RILPL1, RIMBP2, RINL, RITA1, RNASEH2C, RNF114, RNF115, RNF24, RNFT2, RNH1, RPA3, RPAIN, RPAP2, RPL14, RPL27, RPL27A, RPL30, RPL37, RPL37A, RPL7L1, RPLP1, RPP14, RPS19, RPS20, RPS8, RRP36, RRP7A, RSBN1L, RSKR, RSL1D1, RSPH3, RTL6, RTN4, RUFY3, RXRA, SAFB2, SANBR, SAR1A, SARM1, SBF1, SCAF1, SCAI, SCAMP4, SCAMP5, SCARB1, SCG5, SCIMP, SCN1B, SCNN1D, SDF4, SDHAF4, SEC11C, SEC14L1, SEC14L5, SEC31A, SEC61A2, SELENOO, SELENOW, SEMA4G, SERBP1, SERTAD1, SFI1, SFXN1, SGMS2, SGPP2, SGSH, SGTB, SH3BP2, SHANK3, SIN3B, SIRT2, SKP1, SLC12A6, SLC13A3, SLC16A7, SLC20A2, SLC23A2, SLC25A14, SLC25A16, SLC25A25, SLC25A27, SLC25A29, SLC25A3, SLC25A33, SLC25A5, SLC25A53, SLC25A6, SLC27A4, SLC2A11, SLC30A4, SLC30A9, SLC31A1, SLC33A1, SLC35A1, SLC35A3, SLC35D4, SLC35E2B, SLC35E3, SLC35F5, SLC38A1, SLC38A2, SLC39A13, SLC39A4, SLC43A2, SLC4A8, SLC52A1, SLC60A2, SLC66A1, SLC68A1, SLC6A7, SLC6A9, SLC7A14, SLC9A7, SLF1, SLIT1, SMAD9, SMIM14, SMIM7, SMPD4, SNAI3, SNF8, SNRPD1, SNRPD3, SNURF, SNX22, SPACA9, SPAG9, SPDYE3, SPECC1, SPG7, SPIDR, SPPL3, SPRED3, SPRN, SPRYD7, SPTAN1, SPTBN2, SPTBN4, SQSTM1, SRC, SRCIN1, SRD5A3, SREBF2, SRP54, SRP9, SRSF8, SSBP2, SSR3, STAG3, STEEP1, STK35, STK4, STMN3, STON1-GTF2A1L, STUM, STX4, STYXL1, SUGT1, SULT1A1, SUMF2, SUN1, SUSD1, SVIL, SVOP, SYAP1, SYCE2, SYNC, SYNJ2BP, SYNJ2BP-COX16, SYNRG, SYP, SYT1, SYT15, SYT7, TAB1, TADA2A, TAF13, TAF15, TAF1B, TAF1D, TALDO1, TANGO2, TAPBPL, TARDBP, TAS2R14, TATDN1, TBC1D13, TBC1D17, TBC1D3, TBCB, TCF25, TCFL5, TCP11L1, TEKTIP1, TEP1, TERB1, TESPA1, TEX22, TFDP2, TFE3, THOC5, THUMPD1, TIAL1, TIMM10B, TIMM29, TIMM44, TIMM50, TIMM8A, TIPE1, TLK2, TMED4, TMEM107, TMEM120B, TMEM130, TMEM132D, TMEM14A, TMEM151A, TMEM165, TMEM170A, TMEM192, TMEM200C, TMEM235, TMEM25, TMEM254, TMEM278, TMEM38A, TMEM41B, TMEM69, TMEM80, TMEM9B, TMPO, TMT1A, TMTC1, TMTC4, TNRC18, TOM1L1, TOM1L2, TOMM40, TOP3A, TOP6BL, TOR1B, TP53BP1, TPGS2, TPM1, TPM3, TPMT, TPRN, TPST2, TRAF1, TRAF4, TRAF6, TRAP1, TRAPPC11, TRAPPC6B, TRIM27, TRIM46, TRIM56, TRIM66, TRIM69, TRIM9, TRMT13, TRMT2B, TRMT9B, TRNAU1AP, TRPM7, TRPV1, TRUB2, TSHR, TSLIG1, TSLIG3C, TTBK1, TTC39B, TTC5, TTL, TTLL1, TTLL3, TTLL7, TTYH2, TUB, TUBG2, TUBGCP2, TUBGCP6, TXNDC15, TXNL1, TXNL4B, TYRO3, TYW2, U2AF1, UBA1, UBA5, UBAP1L, UBB, UBE2B, UBE2D3, UBE2G2, UBE2I, UBXN2A, UBXN4, UCHL1, UCKL1, UEVLD, UFD1, UGGT1, ULK1, UNC13A, UPF3A, UPP1, UQCRFS1, URI1, USP22, USP33, USP4, UTP23, UTP6, VHL, VMA12, VMAC, VPS36, VPS41, VPS53, VPS9D1, VTI1A, VWA7, WASHC3, WDR12, WDR20, WDR4, WDR59, WDR73, WDSUB1, WFIKKN1, WIPF2, WNK1, WSB1, XIAP, XKR6, XPNPEP3, XPOT, XRCC5, YES1, YIPF2, YIPF4, YJU2B, ZBTB2, ZBTB24, ZBTB25, ZBTB4, ZC3H14, ZC3H7B, ZDHHC20, ZER1, ZFP14, ZFP30, ZFP36L1, ZFYVE16, ZKSCAN1, ZKSCAN2, ZMYND8, ZNF101, ZNF121, ZNF140, ZNF141, ZNF154, ZNF160, ZNF169, ZNF234, ZNF251, ZNF253, ZNF273, ZNF28, ZNF283, ZNF320, ZNF324B, ZNF329, ZNF331, ZNF346, ZNF347, ZNF382, ZNF383, ZNF397, ZNF398, ZNF410, ZNF418, ZNF429, ZNF432, ZNF439, ZNF44, ZNF440, ZNF446, ZNF461, ZNF493, ZNF506, ZNF514, ZNF518A, ZNF528, ZNF529, ZNF554, ZNF557, ZNF566, ZNF568, ZNF570, ZNF573, ZNF581, ZNF586, ZNF587, ZNF589, ZNF611, ZNF621, ZNF623, ZNF626, ZNF638, ZNF639, ZNF681, ZNF70, ZNF700, ZNF701, ZNF706, ZNF708, ZNF71, ZNF710, ZNF714, ZNF718, ZNF737, ZNF738, ZNF774, ZNF780B, ZNF785, ZNF786, ZNF787, ZNF790, ZNF793, ZNF808, ZNF814, ZNF83, ZNF841, ZNF846, ZNF875, ZNG1B, ZNG1E, ZSCAN21, ZSWIM7, ZYG11B

Column: peerj-08-9755-s013.xlsx-sheet1-Unnamed_5
Caption: of editing in glioma cell lines as compared to control brain samples (Fig. S9C; **Table S12**)  Differentially RNA editing events between control brain samples vs. glioma cell lines  Click here for additional data file
Genes (1285): AARSD1, ABCF1, ABCF3, ABHD18, ACBD7, ACOT9, ACSL6, ACTL6B, ADAM19, ADAM23, ADARB2, ADCY6, ADCY9, ADD1, ADGRL1, ADIRF, AGBL5, AGO3, AGTPBP1, AHI1, AJUBA, AKAP9, ALDH6A1, ALPK2, AMD1, AMER2, AMIGO2, AMZ1, ANAPC16, ANAPC5, ANK3, ANKDD1A, ANKFY1, ANKLE2, ANKRD10, ANKRD11, ANKRD16, ANKRD24, ANKRD36, ANKRD36C, ANKRD42, ANKRD45, ANKRD46, ANKS1B, ANXA2, AP1M1, AP4S1, AP5B1, APC2, APCDD1, APOBEC3C, APOBEC3F, APOL1, APOL2, APOL6, ARFGAP3, ARFRP1, ARHGAP1, ARHGAP26, ARHGDIG, ARHGEF12, ARID4A, ARL10, ARMC5, ARPC2, ARPIN-AP3S2, ARRDC1, ARSD, ASB16, ASMTL, ASPA, ATAD3B, ATAD5, ATF1, ATG14, ATG16L2, ATIC, ATP1A2, ATP1A3, ATP1B2, ATP1B3, ATP7A, ATRNL1, ATXN3, AUH, AVL9, BAIAP2L2, BAIAP3, BANP, BAZ2B, BBLN, BCAS1, BCL9L, BCLAF3, BDH1, BICD1, BICRAL, BMAL2, BORCS8, BPNT1, BRI3BP, BRINP1, BST2, BTBD19, BTBD7, BTBD8, C10orf95, C11orf58, C12orf76, C14orf180, C15orf40, C15orf61, C17orf75, C19orf12, C19orf53, C1RL, C1orf159, C1orf50, C1orf52, C22orf23, C2CD5, C2orf72, C3orf49, CA11, CABP1, CACNA1B, CACNB2, CACNG8, CALU, CALY, CAMK1D, CAMKK1, CAMKK2, CAMTA2, CAND1, CAPN15, CARD19, CARHSP1, CASKIN1, CASP4, CATSPER2, CATSPERT, CBLN2, CBS, CBX7, CBY1, CC2D1B, CCAR1, CCAR2, CCDC102A, CCDC125, CCDC14, CCDC62, CCDC80, CCDC86, CCDC88A, CCKBR, CCNI, CCT6A, CCT8, CD22, CD46, CD70, CDC25B, CDC37L1, CDK13, CDK20, CDKL1, CDKL3, CDS2, CELF1, CELF5, CENATAC, CENPB, CENPC, CENPI, CENPL, CENPN, CENPU, CENPV, CEP104, CERCAM, CERS4, CES4A, CFAP126, CFAP36, CHADL, CHCHD7, CHID1, CHKA, CHMP4B, CHRAC1, CHST1, CHST3, CHST6, CHTOP, CHUK, CIB1, CISD2, CKB, CKMT1A, CLASP2, CLCN2, CLDN4, CLIP4, CLMP, CLPB, CLXN, CMC2, CNN2, CNNM1, CNPY3, COG7, COG8, COL26A1, COL4A2, COL5A1, COL6A1, COPE, COQ4, COX11, COX7B, CPE, CPEB3, CPNE1, CRHR1, CRLF3, CRYM, CSAD, CSPG5, CTNNA1, CTNNA2, CTNS, CTSA, CTSB, CTSC, CWF19L1, CYB5D2, CYCS, CYP2D6, CYP4X1, DAP3, DAPK3, DARS2, DAZAP1, DBNL, DCPS, DCTN6, DCUN1D5, DDHD2, DDX19A, DDX24, DDX56, DENND10, DENND3, DENND6B, DEPTOR, DFFA, DGKI, DGKZ, DHDDS, DHFR, DHPS, DHX33, DHX34, DLG2, DLGAP1, DMAC2, DMTF1, DNAAF8, DNAJC11, DNAJC21, DNAJC22, DNAJC24, DNAJC7, DNAL1, DNM1, DOCK10, DOCK9, DPF1, DPH1, DPP6, DPY19L4, DRAM1, DRC2, DRC3, DSN1, DTWD2, DUSP12, DUSP18, DUSP19, DYNC2I2, EAF2, EARS2, ECHDC2, ECHS1, EEF1A2, EEF1D, EEF2K, EFCAB11, EFHC1, EGLN2, EHMT1, EIF2AK2, EIF2AK4, EIF2B1, EIF2B5, EIF2S3, EIF3D, EIF3K, EIF3M, EIF4A1, EIF4B, EIF4E, EIF4ENIF1, EIF5B, ELAPOR1, ELAVL3, ELP2, EMC1, EML5, ENAH, ENSA, ENTPD6, EPS15, EPS15L1, ERCC6L2, ESYT2, EXOC3, EXOG, EXOSC10, EXOSC2, EXOSC6, FAABTP, FAAP100, FAAP24, FADS6, FAF1, FAM111A, FAM120AOS, FAM120C, FAM162B, FAM171A2, FAM180A, FAM20B, FASTK, FBXL14, FBXL16, FBXL19, FBXL20, FBXO17, FBXO7, FBXW8, FCER2, FCF1, FCHO1, FEM1B, FGF13, FGF17, FKBP10, FKBP11, FKBP3, FLNA, FLT1, FMC1-LUC7L2, FN1, FN3KRP, FNBP1, FPGS, FRRS1L, FSTL3, FUT2, FUZ, FXYD7, GABBR1, GABPB1, GABPB2, GABRA3, GABRB1, GABRE, GADD45GIP1, GALNT10, GALNT15, GANAB, GARNL3, GAS2L1, GAS2L3, GATD1, GCFC2, GCN1, GDF1, GDPD1, GEMIN6, GFM2, GFOD2, GGA1, GGA2, GGCX, GGT7, GINM1, GINS1, GINS4, GIPC1, GIPC2, GJC1, GK5, GLB1L2, GLRB, GLTPD2, GLUD1, GLUL, GNAS, GNB4, GNB5, GNE, GNG7, GNL3, GNL3L, GNPNAT1, GNPTG, GOLGA3, GON4L, GOPC, GP6, GPALPP1, GPKOW, GPLD1, GPR157, GPR162, GPRC5A, GRAMD2B, GRAMD4, GRIA2, GRIA3, GRIK1, GRIK2, GRIN1, GRK3, GRSF1, GSK3B, GSR, GSTP1, GTF2F1, GTF2H3, GTF2H5, GTPBP10, GTPBP2, GTPBP3, GUSB, H2AZ2, H2BC11, HACD1, HACE1, HAPSTR1, HCN1, HDAC7, HDIP1, HDLBP, HEATR3, HFE, HIF3A, HNRNPAB, HNRNPLL, HNRNPUL1, HOXC8, HP1BP3, HPCAL4, HPSE, HS3ST4, HSBP1L1, HSD11B1L, HSPA4L, HSPBP1, HSPD1, HTR3B, HTRA4, HVCN1, HYCC2, ICMT, IDH2, IFI27L1, IFIT3, IFNAR1, IFNAR2, IFT22, IFT46, IGFBP7, IKBKG, IL10RB, IL3RA, INAFM1, INPP1, INPP5E, INTS11, IPO13, IQSEC3, IRAK4, ITGA11, ITGA3, ITGB1, ITGB3, IVD, JMJD7-PLA2G4B, JPH2, JPT1, KALRN, KANSL1L, KAT8, KATNBL1, KBTBD6, KCNC3, KCNIP4, KCNJ14, KCNJ4, KCNJ6, KCNQ2, KCNT1, KCTD13, KIAA0513, KIAA1586, KIAA1671, KIDINS220, KIF18B, KIF3A, KIFC1, KIZ, KLC1, KLC2, KLC4, KLHDC2, KLHL23, KMT2E, KMT5A, KNDC1, KNL1, KNSTRN, KPNA2, KPNB1, KRTAP5-10, KRTAP5-7, L1CAM, LAMP1, LDB1, LETMD1, LGI4, LIF, LIMD1, LMTK3, LNPK, LONP1, LOXL1, LPP, LRCH3, LRFN3, LRP11, LRP4, LRP8, LRRC37B, LRRC57, LRRFIP2, LSG1, LSM11, LSM7, LTBP3, LTO1, LTV1, LUC7L, LYRM2, LYRM4, LYRM7, LYSMD2, LZTR1, LZTS3, MACROD1, MAD2L1, MAFK, MAGIX, MAGT1, MAML2, MAN2C1, MAP3K10, MAP3K12, MAP3K14, MAP7D3, MAPK13, MAPT, MARK2, MARK3, MASP2, MAST1, MAST3, MAT2A, MATR3, MAVS, MBD3, MCF2L, MCM3AP, MCM4, MCM8, MCRIP1, MDM4, MECR, MED15, MED28, MEIS3, MEMO1, METRN, METTL17, METTL2B, METTL6, METTL8, MFN1, MFSD11, MGAT3, MGAT4A, MICOS10, MICU2, MINDY1, MMD2, MMP17, MON1B, MON2, MORN1, MPV17, MPV17L, MRE11, MREG, MRNIP, MRO, MRPL30, MRPL50, MRPL51, MRPS11, MRPS16, MRPS17, MRPS21, MRPS23, MRTO4, MSANTD3-TMEFF1, MTCL1, MTCL2, MTCP1, MTDH, MTF1, MTHFSD, MTPAP, MVD, MXRA7, MYH11, MYL9, MYO10, MZF1, N4BP2L1, N4BP2L2, NASP, NBR1, NCAM1, NCAM2, NCAN, NCAPG2, NCBP3, NCLN, NDE1, NDRG4, NDUFB1, NDUFS1, NDUFV3, NECAP2, NEIL1, NELFA, NEURL1, NFATC2IP, NFE2L1, NFKBIB, NIBAN1, NICN1, NIPA1, NKAP, NLRC5, NME2, NMT1, NMT2, NONO, NOP16, NOP53, NOS1, NOVA1, NOVA2, NPEPL1, NPEPPS, NPIPB4, NPLOC4, NPM2, NPY4R, NQO2, NR2C1, NR2C2, NR2F6, NRCAM, NRSN1, NRXN2, NTNG2, NTRK2, NUCB1, NUDCD3, NUP155, NUP43, NUTF2, NXN, OCIAD1, OGA, OGDHL, OGFOD3, OLAH, OLFM1, OOEP, OPA3, OPHN1, OPTN, ORAI3, OSBP2, OSGEP, OSTM1, OVCA2, P2RX7, P3H4, PAAF1, PABPC1L2A, PAFAH1B1, PAICS, PALM, PALM2AKAP2, PANK2, PARP4, PARVB, PAWR, PCCB, PCGF3, PCID2, PCLAF, PCSK7, PDCD2, PDE4DIP, PDE8B, PDGFB, PDK2, PDSS1, PDXK, PDZD7, PEDS1-UBE2V1, PEX1, PEX26, PFDN5, PFKP, PGAM5, PGAP2, PGD, PGPEP1, PGS1, PHACTR4, PHF7, PHLDA1, PHTF1, PHYHIPL, PI4KA, PIAS4, PIEZO1, PIF1, PIGG, PIGM, PILRB, PINK1, PITPNC1, PKD1, PKNOX1, PLAAT3, PLAC9, PLCD4, PLD2, PLD3, PLEKHH1, PLEKHH3, PLVAP, PLXDC1, PMEPA1, PML, PMM2, PNPLA3, POFUT4, POGZ, POLA2, POLG2, POLH, POLM, POLR1E, POPDC1, POU6F1, PPFIA3, PPHLN1, PPIA, PPIF, PPIH, PPM1B, PPM1K, PPM1L, PPP1R12B, PPP1R15A, PPP2R1B, PPP2R2D, PPP5C, PPP6R1, PRKAR2A, PRKRA, PRODH, PROKR2, PRORP, PROSER3, PRPSAP1, PRR11, PRSS23, PRXL2A, PSIP1, PSMA5, PSMB2, PSMD7, PSME3IP1, PSPC1, PSPH, PTCH2, PTCHD1, PTK2, PTPA, PTPN14, PTRH2, PVR, PXK, QPCTL, QTRT1, R3HDM1, RAB11FIP4, RAB2B, RAB40B, RAB5A, RABEPK, RAD1, RAD50, RAD51, RAF1, RALBP1, RANGAP1, RAP2C, RAPGEFL1, RASA1, RASSF1, RBFA, RBFOX1, RBFOX2, RBM14-RBM4, RBM28, RBM3, RBM39, RBM5, RCC1, RCCD1, RCN2, RDX, REEP2, RFC3, RFC5, RFPL1, RGS6, RHBDD2, RHOF, RIC8B, RIF1, RILPL1, RIMBP2, RIMS3, RINL, RITA1, RMND5B, RNASEH2C, RNF115, RNF185, RNF213, RNF216, RNF24, RNF41, RNFT2, RNH1, ROM1, RPA3, RPAP2, RPL13, RPL14, RPL23A, RPL27, RPL27A, RPL36A-HNRNPH2, RPL37, RPL37A, RPL7L1, RPLP1, RPS16, RPS19, RPS20, RPS8, RPS9, RPTOR, RPUSD4, RRP36, RSKR, RTL5, RTN4, RXRA, SAA1, SARM1, SATL1, SBF1, SCAF11, SCAI, SCAMP5, SCARB1, SCARF2, SCIMP, SCN1B, SCN2B, SDHAF4, SEC14L5, SEC31A, SELENOO, SEMA4C, SEMA6B, SERPINH1, SERTAD1, SFMBT2, SFT2D2, SFXN3, SGMS2, SGPP2, SGSH, SGTB, SH3BP2, SHANK3, SHARPIN, SHC2, SHISA9, SIN3B, SIRT2, SKA1, SLC12A6, SLC12A9, SLC13A3, SLC15A4, SLC16A4, SLC20A1, SLC20A2, SLC25A14, SLC25A15, SLC25A16, SLC25A27, SLC25A29, SLC25A3, SLC26A11, SLC26A2, SLC27A4, SLC27A5, SLC2A11, SLC30A9, SLC35A3, SLC35D4, SLC35E2B, SLC35F2, SLC35F5, SLC38A10, SLC38A2, SLC39A13, SLC39A4, SLC43A1, SLC43A2, SLC4A8, SLC52A1, SLC67A1, SLC68A1, SLC6A7, SLC7A14, SLC9A7, SLF1, SLFN11, SLIT1, SMIM15, SMIM45, SMIM7, SMPD4, SNAI3, SNAPC1, SNF8, SNRPD1, SNRPD3, SNURF, SNX22, SNX29, SNX5, SON, SOX8, SPC24, SPDYE3, SPECC1, SPG21, SPG7, SPINDOC, SPRED1, SPRED3, SPRN, SPRYD7, SPTAN1, SPTBN2, SPTBN4, SPTLC1, SQSTM1, SRC, SRCIN1, SRD5A3, SRP9, SSBP2, SSR3, ST3GAL2, STAG3, STEEP1, STK11, STK17A, STK35, STK38, STMN3, STRADA, STUM, STX2, STX4, STYXL1, SUGT1, SULT1A1, SUMF2, SUN1, SUPT6H, SUSD1, SVOP, SYNC, SYNJ2BP, SYNRG, SYP, SYT1, SYT15, SYT3, SYT7, TAB1, TADA2A, TAF15, TAF1D, TAF6, TAF8, TANGO2, TARDBP, TAS2R14, TAX1BP1, TBKBP1, TCFL5, TCP11L1, TDG, TEAD1, TEAD4, TEKTIP1, TEP1, TESPA1, TEX22, TFE3, TGOLN2, THEM5, THOC5, THSD4, TIAL1, TIMM10B, TIMM17A, TIMM44, TIMM50, TIPE1, TM9SF1, TMED4, TMEM106A, TMEM107, TMEM120B, TMEM132B, TMEM132D, TMEM151A, TMEM165, TMEM192, TMEM235, TMEM25, TMEM278, TMEM38A, TMEM41B, TMEM44, TMOD3, TMPO, TMT1A, TMTC4, TNFRSF9, TOM1L1, TOM1L2, TOP3A, TPCN2, TPM1, TPM3, TPM4, TPMT, TPRN, TRAF1, TRAF3, TRAF4, TRAP1, TRAPPC11, TRAPPC6B, TRIM52, TRIM69, TRIM9, TRMT2B, TRMT9B, TRNAU1AP, TROAP, TRPM7, TRUB2, TSEN54, TSLIG1, TSLIG3C, TSPAN4, TTBK1, TTC3, TTC5, TTL, TTLL1, TTYH2, TUBB6, TXNDC11, TYK2, TYRO3, TYW2, U2AF2, UBA1, UBA2, UBAP1L, UBE2B, UBE2D3, UBE2G2, UBE2I, UBE2Z, UBXN2A, UBXN4, UBXN6, UCHL1, UCK1, UCKL1, UEVLD, UGGT1, UNC13A, UNKL, UPF3A, UPP1, UQCRFS1, URI1, USP33, USP4, USP54, UTP23, VAC14, VDR, VPS29, VPS35L, VPS36, VPS41, VPS53, VPS9D1, VWA7, WAC, WAPL, WDR37, WDR4, WDR6, WDR7, WDR73, WDR83, WDR90, WDSUB1, WFIKKN1, WIPF2, WIPI1, WNK1, WSB1, XIAP, XPNPEP3, XPOT, XRCC2, XRCC3, XRCC5, XYLB, YBX3, YIPF2, YIPF4, YJU2B, YME1L1, ZBED1, ZBTB24, ZBTB25, ZBTB4, ZC3H14, ZCCHC14, ZER1, ZFAND2A, ZFP14, ZFP36L1, ZKSCAN2, ZMYM1, ZNF12, ZNF141, ZNF154, ZNF160, ZNF169, ZNF234, ZNF251, ZNF253, ZNF273, ZNF276, ZNF28, ZNF320, ZNF324B, ZNF329, ZNF346, ZNF382, ZNF383, ZNF397, ZNF398, ZNF418, ZNF429, ZNF431, ZNF432, ZNF439, ZNF44, ZNF461, ZNF493, ZNF506, ZNF514, ZNF518A, ZNF528, ZNF554, ZNF557, ZNF566, ZNF568, ZNF573, ZNF581, ZNF587, ZNF587B, ZNF589, ZNF598, ZNF618, ZNF621, ZNF626, ZNF655, ZNF7, ZNF701, ZNF706, ZNF708, ZNF71, ZNF710, ZNF737, ZNF738, ZNF765, ZNF774, ZNF786, ZNF787, ZNF789, ZNF790, ZNF83, ZNF839, ZNF846, ZNG1E, ZSCAN9, ZYG11B
